Source: Rummagene, which extracts columns of genes from supplementary tables. Genes are given as human symbols even where the study used another organism, and not in the table's order.

Genes (14): IL1RN, IL6, CCL2, IL10, IL4, IL13, CCL5, CXCL10, VEGFA, IL15, IL7, IL5, IL2, IL9
Column: main.nxml--Cytokine
Caption: See **Table 1**  Basal and stimulated levels of cytokines (pg/ml) after a 48-h exposure with IL-1β (10 ng/ml) and 1,25 (OH)2D3 (10 nM). The apparent level of IL-1β was mostly attributable to the added IL-1β. Data comprises cell cultures from four patients with osteoarthritis (OA) and four with rheumatoid arthritis (RA). Cytokines have been analyzed in two separate runs which explains the slight difference in the lower detection limit. The final data is presented in Fig. 8 of the research article [1]MIP-1βIL-6IFN-γIL-1raIL-5GM-CSFTNF-αRANTESIL-2IL-1βEotaxinBasic FGFVEGFPDGF-BBIP-10IL-13IL-4MCP-1IL-8MIP-1αIL-10G-CSFIL-15IL-7IL-12(p70)IL-17αIL-9

Paper: PMC5430144
